Paper: PMC12417525
Source: Rummagene, which extracts columns of genes from supplementary tables. Genes are given as human symbols even where the study used another organism, and not in the table's order.

Column: fphar-16-1594419.nxml-TABLE_1-ACSL_subtype
Genes (5): ACSL4, ACSL3, ACSL5, ACSL6, ACSL1
